Paper: PMC12805724
Gene lists read by software from the paper's tables and supplementary files (Rummagene). Names were converted to human gene symbols, whatever the organism studied; row order is not kept.

Column: 13062_2025_713_MOESM1_ESM.xlsx-自定义通路-Customised_gene_sets_Ferroptosis-related_genes
Genes (242): ABCC1, ACADSB, ACO1, ACSF2, ACSL1, ACSL4, ACVR1B, ADAM23, AEBP2, AGPAT3, AGPS, ALOX12, ALOX12B, ALOX15, ALOX15B, ALOX5, ALOXE3, AMN, ANO6, AQP3, AQP5, AQP8, ATF3, ATF4, ATG13, ATG16L1, ATG3, ATG4D, ATG5, ATG7, ATM, ATP5MC3, BACH1, BAP1, BECN1, BID, BRD7, BRPF1, CARS1, CCDC6, CD82, CDCA3, CDKN2A, CDO1, CFL1, CGAS, CHAC1, CHP1, CIRBP, CLTRN, COX4I2, CPEB1, CS, CTSB, CYB5R1, CYBB, CYGB, CYP4F8, DCAF7, DDR2, DLD, DNAJB6, DPEP1, DPP4, DUOX1, DUOX2, EGFR, EGLN2, EGR1, ELAVL1, ELOVL5, EMC2, EPAS1, FADS1, FADS2, FAR1, FBXW7, FLT3, FOXO4, FTH1, G6PD, GABARAPL1, GABARAPL2, GJA1, GLS2, GOT1, GPAT4, GPX4, GRIA3, GSK3B, GSTZ1, HDDC3, HIF1A, HILPDA, HMGB1, HMOX1, HRAS, HSPB1, IDH1, IDO1, IFNA1, IFNA10, IFNA13, IFNA14, IFNA16, IFNA17, IFNA2, IFNA21, IFNA4, IFNA5, IFNA6, IFNA7, IFNA8, IFNG, IL1B, IL6, INTS2, IREB2, KDM5A, KDM5C, KDM6B, KEAP1, KLF2, KMT2D, KRAS, LCE2C, LGMN, LIFR, LIG3, LONP1, LPCAT3, LPIN1, LYRM1, MAP1LC3A, MAP3K11, MAP3K14, MAPK1, MAPK14, MAPK3, MAPK8, MAPK9, MDM2, MDM4, METTL14, MFN2, MIB1, MIB2, MICU1, MIOX, MLLT1, MMD, MTCH1, MTDH, MYB, MYCN, NCOA4, NDRG1, NFE2L2, NOX1, NOX3, NOX4, NOX5, NR1D1, NR1D2, NRAS, OSBPL9, PANX1, PAQR3, PEBP1, PEX10, PEX12, PEX2, PEX3, PEX6, PGD, PGRMC1, PHF21A, PHKG2, PIEZO1, PIK3CA, POM121L12, POR, PPARG, PRKAA1, PRKAA2, PRKCA, PTEN, PTGS2, PTPN6, QSOX1, RPL8, SAT1, SCP2, SELENOI, SIRT1, SIRT3, SLC11A2, SLC1A5, SLC25A28, SLC38A1, SLC39A14, SLC39A7, SLC40A1, SLC7A11, SMAD7, SMG9, SMPD1, SNCA, SNX4, SNX5, SOCS1, STING1, TAFAZZIN, TBK1, TF, TFR2, TFRC, TGFB1, TGFBR1, TIMM9, TIMP1, TLR4, TNFAIP3, TOR2A, TP53, TRIM21, TRIM26, TRIM46, TSC1, TTPA, ULK1, ULK2, USP11, USP7, VDAC2, WIPI1, WIPI2, WWTR1, YAP1, YTHDC2, YY1AP1, ZEB1
